Paper: PMC7041173
Source: Rummagene, which extracts columns of genes from supplementary tables. Genes are given as human symbols even where the study used another organism, and not in the table's order.

Column: or-43-03-0965.nxml--Unnamed_0
Caption: NSC758645 was ranked. Genes with r-values >0.4 in NSC125973 and NSC758645 are depicted in **Table I**  Genes with r-values >0.4 in NSC125973 and NSC758645Gene symbolUSP13SREK1IP1WBP1LNFIBTCTN1ARL3ACTL6AXRCC4SLC39A6AKAP10TSPAN31ZER1OBFC1SMC4HAGHH2AFY2AFF3ABCF1HIF1ANPIGQMLPHGPSM2CCNE2
Genes (13): CDC40 GPSM2 IPO5 LMNB2 LRPAP1 LSM6 MEX3C NUP160 SREK1IP1 STN1 WASF1 WBP1L XRCC4

Column: or-43-03-0965.nxml--NSC75864
Genes (23): ABCF1 ACTL6A AFF3 AKAP10 ARL3 CCNE2 GPSM2 HAGH HIF1AN MACROH2A2 MLPH NFIB PIGQ SLC39A6 SMC4 SREK1IP1 STN1 TCTN1 TSPAN31 USP13 WBP1L XRCC4 ZER1
